Gene lists read by software from the paper's tables and supplementary files (Rummagene). Names were converted to human gene symbols, whatever the organism studied; row order is not kept.

Genes (7): RIPK3, ULK1, AKT1, NEK7, RIPK1, FTH1, NLRP3
Column: fcell-13-1560491.nxml-TABLE_2-Related_gene

Paper: PMC12497727
